Paper: PMC7987039
Source: Rummagene, which extracts columns of genes from supplementary tables. Genes are given as human symbols even where the study used another organism, and not in the table's order.

Column: media-1.xlsx-Stable_8-Supplementary_Table_8_Genes_in_vDMR_expression_modules
Caption: unique read coverage identifying on average 25 million CpGs per pool, each at >10X (**Supplementary Table 1**)
Genes (283): KDM4A, IRAK3, OTUB1, PRRX1, AOC2, S1PR5, GYPC, ACACB, MPO, C1GALT1, AZU1, KCTD5, TNFSF12, CD6, SLC35E3, APOC2, LMNB2, FAM47E-STBD1, FNDC3B, AGAP2, LCP2, SLC39A11, CDCA5, LIAT1, IRX1, FPR1, FBXO22, WRNIP1, STX1A, ASB2, CRIP3, DOT1L, NKG7, TBC1D9B, TFF1, LILRB4, MED8, GIMAP7, MAP4K2, NFATC1, FKBP1A, FYB1, PURA, BCAT1, GPX3, MOB3A, LHX2, PAX3, RFLNB, CYREN, CACYBP, DGKZ, RIPOR1, EIF4H, PGPEP1, TARBP1, PRKAR2B, NDST2, RAB27A, TMED2, PPP6R1, CYBC1, DGKQ, CMTM6, DNAAF19, COQ7, SH3TC1, KCNE1, SH2B3, H6PD, HELZ2, PLEKHO2, SIGIRR, ANKRD13D, LRG1, RUNX1, PCYOX1, UBAC1, OSR2, TFAP2A, APEX1, S100B, TTC19, PCBD1, PTPN6, GNA12, GRAMD4, SNX20, EHD1, CNTRL, VSTM1, AGBL2, VNN1, MTG2, H1-3, MCIDAS, ADAM8, NUDT19, SPI1, CD4, SLA2, OSM, SIGLEC9, GBP4, SLC15A4, TOR1A, TRPM2, MAN2B1, PPP1R27, AP1M1, IRF5, RFFL, OSCP1, NRIP2, PILRA, EED, WDR5, MYLK4, CLEC14A, ADAM28, AIF1, BRI3, MLX, AVL9, PAX6, PKDREJ, DOK2, PARVG, TPP2, ITGAX, LRRC27, NR2F1, ACP5, PHOSPHO1, LRRC25, LAIR1, TPRG1L, KLHL6, LARS2, ZW10, PWP2, PIK3CD, KCMF1, IL6R, DLX6, PTPA, ABCC5, PROX1, ATP6V1E1, STK10, TMEM185B, RHOH, ZBTB16, HDLBP, CALR, MLC1, SUN2, SYNJ2, GPR55, YES1, LARS1, PCGF3, TET1, RAD23A, AURKAIP1, CALHM6, S1PR4, CYTIP, DIABLO, SPNS3, SLC43A2, ZNF710, DAZAP2, TANC1, GALNT7, CST7, IRX3, PARVB, EEF2, SUSD3, MBP, NCKAP1L, PRTN3, LIMS1, TTC33, CUX1, KDM2A, WIPF1, DMRTA2, GSDMD, AGO4, GP6, BCL11A, LGMN, ICAM2, CS, CACNA2D4, CAMKK2, NR1I2, FOXC1, CBFA2T3, FES, TMEM53, TXNDC11, MDGA1, NIT2, CTDSPL2, IL1B, ING4, GRIK2, NARF, CFD, ITGAE, FPR2, GASK1B, PANX2, RPL27, CEBPE, ZFAND2B, GMFG, MCTP2, NPR3, ACY3, PRAM1, PPIB, SRGN, MAB21L1, RAB31, HLX, CHD1, PTAFR, APOD, LIMD2, NUP214, C16orf54, MICB, RASSF1, TNIK, PAX9, SLC38A12, FXYD2, MAML3, SERPINF1, GPR132, STAB1, CCDC88B, TSHZ3, DLL1, POLG2, TFAP2C, AGTPBP1, TRAPPC10, PLIN4, NRF1, MFNG, FFAR1, GALNS, DPEP2, S100P, NCLN, LRPAP1, CYRIB, NCALD, CRLF3, DYNLT5, MYB, CLEC2B, SUCLG2, FUT4, INPP5D, IFNGR2, C3orf38, LAPTM5, FFAR2, WRAP73, UBE4B, LYL1, OSR1, CCIN, CHST13, C10orf95, ATG7, TNFSF8

Column: media-1.xlsx-Stable_8-Unnamed_1
Caption: unique read coverage identifying on average 25 million CpGs per pool, each at >10X (**Supplementary Table 1**)
Genes (451): SHMT1, PBX1, ZNF680, PKMYT1, NBEAL2, EDN2, ADM, H4C6, ETS2, IL22RA2, CDON, HMCN2, DEGS2, BSG, SACK1H, GALNT5, AP1M2, RCCD1, SMURF1, MFSD2A, RASGRP2, IGSF9, CDC14A, RNF13, ADRM1, CTNNBIP1, PNPLA8, KCTD11, SEMA3F, RAB25, TGIF1, NIPSNAP2, SPATA13, NOL12, CCNG2, APOL3, ZBTB43, BCL6, KLRF1, TMCC1, BHLHE40, SPRY2, USP30, ARHGAP42, ZNF750, CYC1, PPTC7, ST6GALNAC6, FLI1, FBXO38, XKR9, ZBTB34, TRAM1, MICALL1, NAB2, NRP2, ISG20, KLF5, KRT5, RAP2B, TLE5, NTF3, PHYHD1, UBXN1, HSF2BP, CACHD1, RBMS3, SLC6A6, UCN3, RHBDD2, HSD17B1, SDC4, MRTFA, EPHB3, SCNN1A, TOP6BL, ATXN7L3, ATP5PO, USP50, SATB1, GGT1, EYA2, TIMM13, LARP1, GPRIN2, CLDN4, HSPBAP1, MICALL2, KANK2, CAPS, PCM1, ZNF587B, PM20D2, PROSER2, AKR1B10, MISP, GRAMD1C, WWC1, SCGB1A1, ANAPC5, STAR, EEIG1, SORBS2, KLRC4, VASN, RAB3GAP1, CLN8, BFAR, LNX2, SEMA3C, DTX2, RTL10, IST1, PRDX1, SINHCAF, TLN2, RAVER1, APOL4, ARHGEF3, SAE1, FIGNL1, POGLUT3, MGLL, WIPI1, HOXB3, SERPINF2, ENAH, ANXA5, SMAD3, ANKRD6, GFI1, ZNRF3, TBC1D16, S100A10, SERINC3, KCNJ1, TTYH3, PPP1R3B, SMPD2, GSPT1, MON1A, DNAH10, SLCO4A1, GTF2I, SLC28A3, CES2, FERMT1, RNF24, ELL, S100A2, ACKR2, CDNF, REXO1, VSTM2L, ARHGAP27, CDC42BPG, NAV1, CRY2, KRT40, TTLL1, HS3ST3B1, SOD1, HMG20B, NPC1L1, NKPD1, BACE2, CRISP2, FAM220A, SERPINB13, FOXP2, LGALS3BP, LDHC, ZSCAN12, SLC13A3, GNA13, DCDC2B, POU2AF3, DEAF1, RAB28, KRT15, ENDOU, PDLIM4, TMEM150A, RNF215, NT5C2, RDH16, TDP2, PAK2, TSKU, ST6GALNAC2, AKR7A3, SLC44A3, C15orf62, DUS4L, GAS2L1, ZNF614, ITPRIPL2, UBAP2, RBL2, SERINC4, CELSR1, SERPINA11, EGFR, ABR, TNFRSF10A, SH3BP4, PYCARD, RUFY2, GARIN5B, DBNL, FLNB, ISOC2, TNS3, HHAT, SELENOW, MET, DNAJC5B, USP54, ATP13A4, PI4KB, IFNGR1, H1-1, ACKR3, GINS2, SUN1, SPINT2, ALDH3A2, DDRGK1, BRAT1, PLXNB2, BBLN, DNAJA1, C19orf33, BNIP3, CEBPG, RPL29, TNFAIP3, SMIM5, CENPS-CORT, HOXB9, LDLR, SECTM1, UQCC2, KISS1, SKP1, CX3CL1, ICOSLG, PAK6, PERP, IKBKB, BCL9L, A2ML1, CAPG, STX19, CD74, TONSL, NUPR1, DAZAP1, IKZF2, RAMP1, SRSF6, ANKRD39, MTA2, CENPA, IBTK, ADPRHL1, DENND6A, TMEM123, GTF2E2, FAM194C, ZCCHC14, MOB3C, ZNF469, NDE1, ANKRD13A, ID3, SLC22A14, SIPA1, TBCD, SERPINB5, NT5DC2, ZNF639, LTB4R, KCNE4, ELF3, PTGDR2, C11orf65, DENND1C, SH3RF2, B3GALNT1, TRAK2, SUB1, ZNF836, NRXN2, B3GNT6, PGS1, CALML6, PPARGC1A, CLDN9, EOGT, DHRS4, HSD17B3, NMRK1, RAI1, PLCG1, MMP14, H3C6, TEAD4, FAP, BCL7A, LRRC24, KRTAP3-1, TRIM29, GCLC, ZNF774, LRRTM2, CSTF2T, ZNF814, SCAP, LTBP2, RBM47, HIPK3, PPP2CB, CACNA1H, FBXO39, GCNT1, CAPN1, MTSS1, RSPH1, OTX1, OLFML3, BTG3, MYL5, LGR4, GFPT1, SMAD7, SLC9A8, RGS12, PLD6, CYB5A, GPSM1, DUSP7, CD37, PRKAB1, TEAD3, LRTOMT, MYO9B, C2CD2, MICAL2, GATA2, CD2BP2, SGK1, BCL6B, HTR2B, SRGAP3, RAB26, AEBP2, PAPLN, SKIL, F3, SLMAP, BMERB1, SPDEF, NDST1, WWP2, SPATC1L, JAG1, CLK1, LY6E, RARB, DCK, NFE2L1, CHD3, TGFB3, ZDHHC13, IRF2BPL, MPPED2, TAS1R3, TEF, ZFAND4, PKP3, MAP3K9, STXBP6, ZNF608, SLC60A2, BLVRA, DNAJB13, TNS4, SLCO2B1, C1S, COL18A1, VSIG2, PINLYP, IL10RB, SOSTDC1, MYRFL, ST18, ENTPD3, RHBDF2, SYT8, BAG3, AHNAK2, MIMS2, MRPL51, SSX2IP, ELFN1, DNAJB1, ZNF775, RNF183, SOX15, ZNF669, CELF2, ARHGAP9, EIF4G1, MAPK8IP3, HOXA4, TMEM259, QTRT1, FXYD3, NANOG, TNRC6B, KIAA0319L, GPR37L1, CTBP2, PTK6, TMEM63A, CHADL, DUSP1, FZR1, SERINC5, FRAT2, LGALS7B, SPATA20, RCC2, F11R, TGFB2, ESRP2, CDC14B, RXFP1, EFNA1, ITGB6, FAM107A, NT5C, SPNS1, DRC4, WEE1, ELMO3, NFE2L2, RHOB, SPAG7, RHBDL1

Column: media-1.xlsx-Stable_8-Unnamed_2
Caption: unique read coverage identifying on average 25 million CpGs per pool, each at >10X (**Supplementary Table 1**)
Genes (958): BCAT1, MPV17, PBXIP1, PPIF, EMX2, ITGA4, PDPK1, PTGER2, TRIM69, ADISSP, C11orf68, KLHL14, FYCO1, GRTP1, LDLRAD2, P2RX1, ZDHHC2, NKG7, ASPSCR1, DAZAP2, TBX2, RFTN1, CTSG, LDHD, EGLN1, XRCC2, ARHGAP12, SLC2A5, TMEM18, MAPK14, GIT2, LARS1, FSTL3, P4HB, RNF157, SLC35E3, ANKLE2, SELPLG, ANKRD11, AUNIP, CMTM6, PLEKHO2, RCSD1, CDK6, CDA, ADAMTS1, TARBP1, TEX30, OGFR, ZNHIT1, NFATC1, XBP1, UQCR11, GJB2, RNF166, IL18, ZG16, CDK2AP1, GLB1L3, IGF2BP3, CXCL2, CDK5RAP3, KLF10, ABTB3, GATA3, VSTM1, ZNF511, CXCR4, ZNF18, CALHM6, PRTN3, DENND4B, RAB31, LIMS1, ZKSCAN4, SRR, RMND1, IRF8, WNT5B, GMFG, SPTLC2, MYO1C, ANKRD13D, FGR, PTPN2, PCBD1, DOCK8, CALML4, MPG, ITGAE, HLX, SUCNR1, RABL2B, AGO4, SPOP, LAIR1, LRRC27, PRAM1, ACP5, ANKRD27, ZP3, GLB1L, MYRIP, AIP, EVPL, PTPN7, CYREN, GLS2, NABP2, OGDH, CSPP1, MGRN1, FDX1, MYH3, TRIM39, NR4A2, OTX2, NGEF, CLNS1A, NRROS, IGFLR1, DHX8, SH2D6, PPP1R27, SRP9, ZBTB48, DOC2B, TPPP3, NSUN5, ZNF334, STAB1, MPND, CCR4, S100B, UBE3C, NPR3, PSMD5, MOB3A, ATP13A2, IL23A, SLC51A, C16orf54, FNDC10, PADI4, B4GALT4, KL, ASGR2, ARRB2, ZNF653, TET1, CTDSPL2, KCNAB2, SF3B3, PRR14, NFIL3, SERPINB1, ZC3HAV1, NDUFB9, GPR65, ITPKA, SRGN, OLR1, KCMF1, SOX9, CHRNA5, ARHGAP15, ST8SIA4, CD79B, TOX3, AVL9, EZH2, SIGLEC10, VPS54, LHX3, CDT1, CDHR2, LRRC25, DYNC2I1, OR2AE1, MAP4K2, COL8A1, CYBC1, RAB37, GIMAP7, PLCB2, KLF2, ACAP1, KIF5C, ETV6, NRIP3, GART, RNH1, TESMIN, CFD, CD200, NDUFC2, SH2B3, PIEZO1, SLCO3A1, ATL3, TFAP2C, EVL, TNFRSF4, TSPO, F2R, RSU1, GSDMD, TNNI3K, LGI1, FUT4, SH3PXD2A, TNFSF11, CCNA2, LYL1, STXBP1, DCAF13, LTAP1, SPNS3, SPN, AZU1, MAN1A1, FBXO25, STARD3, SMIM13, TPK1, KLF6, ASB8, CDIP1, TP53I3, IL21R, IL4I1, MT1H, RCVRN, C20orf96, ADAM23, CYP26A1, LILRB1, CRLF3, FBXO6, TAGAP, DBNDD1, THUMPD2, BRI3BP, RFFL, CDK11A, CD93, KRT86, MFSD12, PHLDB1, HEXIM2, DMRT1, NAV2, NLRP3, TM6SF1, TFEC, LY86, PRELID1, CD4, RBPMS, P2RY11, UBE2G1, RAB27A, PURA, COLGALT1, ATG7, ST3GAL2, DNLZ, CD28, TPRA1, TNNI2, TSPOAP1, NRIP1, PARVB, MED11, CD53, PI16, BIN2, APOC2, JADE2, RNF7, ATP23, ALDH3B1, PREX1, SYK, CORO1A, NBL1, HOOK2, TNFSF4, RFX8, NDUFC1, EREG, AURKAIP1, ERVFRD-1, DELE1, ZNRF1, LCP2, TVP23A, GEMIN5, TMEM33, TMEM89, CALM2, KCNK16, TRIOBP, ZNF689, SLC15A3, RPL13, SMCHD1, TBC1D9B, MEAK7, TMEM144, PTGER1, PARP4, NFE2, B9D2, LMO2, TRUB2, SLK, PRR5, SLC15A4, PSMG4, BRI3, PSMD6, HRH2, PITPNA, ASAH1, KPNB1, RPS6KA1, FAR2, PAX3, ACSL5, DYNLT5, ZNF646, FCER1G, SPATC1, CHD1, CCNI, ACY3, GPR27, NDUFAF5, SIGIRR, MPO, SP5, SNX20, ADAT3, FBXW12, POLR1B, ZNF77, MEPCE, SLC22A16, ERGIC1, INTS1, PLAC8, CCDC88B, ALX1, TSC2, ATG9A, GYPC, RFLNB, GSTM2, CLASRP, GGA3, NCALD, C2CD4D, STX10, FRAT1, CACYBP, SHKBP1, ZNF317, PUS1, DBNDD2, NUDT16L1, TRAF3IP3, NR2E1, PER3, IQGAP2, FYB1, IL1B, PRDM1, RNF40, PCNX2, CHST13, GAPVD1, WDR1, CD300LF, ADNP2, DDX60L, SIN3A, MCOLN3, RUFY4, CCM2, SIM2, PTPN6, UNC13D, RAC1, RHOH, WRAP73, CYTIP, MICU2, PPP2R3C, ZFHX4, PARL, CD81, RASA2, GLRX, DCXR, ADAT1, BCL2, S100A9, BABAM1, COL12A1, CHMP6, CLXN, TRAPPC10, SLC25A45, CD69, UBXN10, ADAM8, CD300C, NUMB, OSR1, RPN1, ZNF598, PRPF8, RNASE1, PTPRC, PPAN, PADI2, DMRTA2, UQCRH, ELN, TFF1, INPP5D, TFAP2A, TRERF1, VPS28, ZFAND2B, ZNF354A, PSTPIP1, FXR1, SLC16A3, PRDM2, FOXC1, MED18, PTTG1IP, NOL12, GNA15, SLC2A6, IFFO1, CIITA, ZBTB16, SPI1, C12orf43, PHOSPHO1, INKA1, NNMT, NUCB2, AK2, PLOD1, NR2F1, ZNF746, YES1, FOXN3, CYBA, DMWD, GDNF, RASIP1, SOX7, MTO1, FFAR1, DECR1, FERMT3, BNC2, SCRIB, SREBF2, CHSY1, CASS4, HIGD2A, RAD51B, SPIDR, POGK, SNORC, ACTR3C, CD300A, IBA57, LTC4S, GRK2, TBX18, MTG2, INTS3, PIK3CG, CEACAM6, GAR1, SFTPB, ING4, LAIR2, ZC3H12D, NPEPL1, VHL, FNDC3B, RFX3, LAPTM5, ASPM, PARVG, YPEL4, ISG20, PFKFB4, MYB, STAMBPL1, MFNG, CLEC14A, ALOX5, PDCD4, C11orf91, C1orf162, SLC12A7, CDV3, GALNT7, COG4, IGDCC3, SLC35H1, IRGM, CHI3L2, DLX5, ANKRD44, ACAD8, LSM7, ANPEP, CANX, PLD4, DDAH2, EXOC6, PGAM1, PLVAP, SLBP, SUSD3, MICAL1, WASHC4, ASH2L, ERLIN1, GRINA, CAMKK2, ITGB2, AGTPBP1, MPDU1, TC2N, TMEM150B, PPARG, TMC6, NAPG, NRXN1, IL6R, CIAO1, GPR132, GCNT2, ZC3H3, PEX11B, DUT, CSF2, TMEM273, LHX2, POLD1, SLC38A2, MCTP2, LRMDA, COL4A2, PIGL, CCDC85B, SUN2, UBXN11, EGFL7, TRPM2, ZNF865, GBP4, CDK9, IZUMO4, PDE1A, DOK3, TMEM140, CHST12, DESI1, CCDC137, FLT3LG, CALR, BLOC1S6, RAC2, TSPAN32, RAD23B, TRAM1, ZMYND11, ORAI1, PIK3R6, CLEC4A, SIRPB2, HOXA9, EMP1, ANAPC4, MCIDAS, AKAP10, SNX10, PAX9, EXOC7, ZNF76, PAOX, TANC1, AOAH, SLC38A12, GAMT, TOR1A, RXFP4, TCIRG1, LEPROTL1, UBE4B, CHCHD2, LPAR1, CLPB, CACNA2D4, MAML3, FMNL1, TMEM200C, CD33, PIK3R5, CD207, BST2, ENPP4, EFEMP2, SETDB1, SRL, CASP10, FES, FOXD2, RHOT1, MAFA, PEX11G, DLC1, GRAMD4, CTR9, SHANK3, AMPD2, GRK6, ADCY7, SH2D3C, ASXL1, TMEM223, HP, IRF5, TMEM64, UVRAG, TTLL11, DBF4, AGBL2, FAM124B, LRRFIP1, ATP10A, GPX3, CDKN2AIP, STON2, GIMAP8, TMPRSS9, SLC39A8, RBM11, ITSN1, SAMD15, SETD7, RNASET2, PLIN4, GALC, FOXE1, HDLBP, PSTPIP2, RUNX1, MEFV, RBM19, DMRT2, LYST, KLHL6, TNFSF13B, LYSET, C19orf47, OSBPL5, TTC19, CNOT8, COASY, VRK3, MSRB1, TMC8, DLX4, REC8, CHAC1, FCGRT, BNIP2, CHRAC1, CTSC, S100Z, IL32, AARS2, ATP6V0E2, KCTD5, RASA3, B4GALT2, CD34, PGD, MORN3, COP1, ZYX, FCER2, FXYD2, EGR3, MLX, CD244, DHCR7, EMILIN1, CD6, TXNDC11, RPAP1, VNN1, NAGLU, DDX46, CTDP1, FCAR, SPG7, TESPA1, ABCB4, NEU3, TRIM14, FGFR2, APEX1, LMO3, PHTF1, TBC1D10C, CARD9, TFAM, TNFRSF11A, XYLT1, PRKAR1B, RNF207, CSMD1, CRIP3, H6PD, GRIK2, MAB21L1, HGF, LMO1, CATSPERQ, MMD, KCNQ5, SLCO4A1, NLRC4, CTSD, SLC22A4, GIMAP6, SLC22A15, GNG11, LTA4H, OTUB1, SH3TC1, S1PR4, NUDT1, ATP8B4, CDADC1, LY96, MBOAT2, PLEK, RABGGTB, CBFA2T3, STK3, ZNF7, TMEM233, PRSS3, GASK1B, LGMN, ZNF668, ZW10, ZNF770, IRAG2, UFSP1, SUGP1, TMT1B, TRMT10A, VAMP5, PRR13, NRAP, FAM47E-STBD1, B3GNT8, F2RL3, HHEX, SLX4, RBM23, LYN, ACAA1, CHMP4B, TNFSF14, ARMC7, PRRX1, NCLN, PILRA, SLC43A2, FAM209A, ZDHHC19, TSPAN33, PACC1, ADA2, RAB5B, MT1M, NR4A3, HELZ2, JAK1, H2AZ1, ST6GALNAC3, PIK3CD, APBB1IP, TGFBRAP1, SHMT2, NELFA, PABPN1, SIT1, IKZF1, NRF1, SKIC8, ZNF324, PRDM16, LMLN, MYH9, ARHGAP25, NUDT3, RPL27, SBNO1, MIF4GD, ARHGDIB, LMNB2, GNAI1, LCOR, RAD23A, CD109, FBLN5, SIGLEC7, MNDA, SUCLG2, FPR2, RASSF1, G0S2, IGLL1, IL17RA, MYCBP, COX6B1, MPHOSPH9, WBP2, SDE2, SLIT2, BMI1, TIPE2, LYPD1, TRAPPC6A, MXD3, ROPN1L, RGS1, RORB, TPCN2, GMIP, PCGF3, SHISAL2A, PAM16, SLC36A1, SLC8B1, PRKAR2B, SLA, MAG, CCDC141, GSDMA, ILRUN, SCAMP4, ST3GAL1, RAB3D, ATP2C2, RAD18, WIPF1, SRCAP, IRX1, CST7, HIC1, MIX23, SLC40A1, ANO1, DGKD, MKX, TACC3, WDR82, EIF4EBP3, GPI, CCL4, ZNF398, CHST11, SLC6A9, MB, PITPNM2, FUT7, PNPLA2, HRH4, LIMD2, ESCO1, GPR160, SALL4, NEK3, LIAT1, HSH2D, NCF4, RPS14, LSMEM2, PDZD8, NHLRC3, ICAM3, SLC25A32, LAT, CORO2B, WRNIP1, YIF1A, PAX6, ANKDD1B, GJA3, PPEF2, CIAO3, SLC52A1, CCIN, TENT5A, WWC2, ROGDI, LURAP1, GP6, NSL1, MYO1F, PPP1R16B, OLFM1, CLCN7, NR5A1, ICAM2, BID, THEMIS2, PTGDS, COL9A3, PKN1, LTV1, MSX2, TIRAP, CEP63, WFDC1, SCARA5, ATN1, RTN3, PGLYRP4, CITED4, ATG4D, EXOSC3, LRG1, KCNK5, TLR4, PDE6A, EEF2, ENG, MGAM

Column: media-1.xlsx-Stable_8-Unnamed_3
Caption: unique read coverage identifying on average 25 million CpGs per pool, each at >10X (**Supplementary Table 1**)
Genes (1822): FABP5, ASRGL1, KCNJ1, HOXA4, SEMA4B, MUC15, ZNF608, TLN2, SLC4A11, ZNF436, TAF1D, ARL4D, KCTD1, ASPG, FGD2, CLIC6, MORF4L1, ACVR1B, SLC38A8, SACK1G, PLXNB2, PPDPF, IL22RA1, ZNF845, STYK1, NHLRC2, FOXN4, CSNK1G3, DGKA, SPTAN1, ATP13A4, RANBP2, DNAJB5, CPT1B, VPS37B, FAM220A, MAN1B1, NSUN7, GSTZ1, TMCO4, PDLIM7, TMEM245, ANO7, PRDM8, LPCAT1, RAB14, MYO3B, MCMBP, TGFB3, MIMS2, QTMAN, RHBDF2, LMBR1, PANK4, TDP2, PANX1, MARCKS, ANXA11, GPRIN2, CYP4F22, H3C6, RGMA, IL10RB, ERCC3, UQCRFS1, TEAD4, RASSF5, ETNK2, JAG1, KNDC1, CCN1, SLC5A3, PITPNM3, NIPSNAP2, LRRC24, ZNF385C, TRAP1, VANGL2, PLCH2, IFFO2, ESRP1, ACAP3, CIRBP, GMCL1, UBE2Q1, ARHGAP40, SDR39U1, ZNF572, WHRN, RBMS3, ATP1A1, LGR4, ZSCAN12, SFPQ, SLPI, RNF215, FARP1, CX3CL1, LY6H, MMP3, CYB5R3, SIK1, SLC52A3, CR1L, IL40, DNAI1, SRF, CYB5R2, GPT, CEBPB, SLC46A1, TMEM87A, PAPSS1, HSPB1, TNIP3, CSTB, PNOC, DVL1, SLC16A4, MN1, LCN2, ATP8B3, ZNF766, PIP5K1A, CHN2, TCN2, H1-1, MGAT1, CC2D1B, FBXO27, KRT6B, DUSP1, MRTFA, KRT23, PLCD3, SCAF8, SLC15A2, KLHDC7A, RBBP8NL, SPRY2, PMVK, TTF1, ILKAP, TAF1B, CD46, HCAR3, TUT4, ST6GALNAC6, CEP41, GALNT8, GUCA1B, AASDHPPT, ANXA2R, SLC2A8, MANSC1, IFI16, DGLUCY, TMEM131, UBR5, FUT2, RXRA, ECHDC3, DKK4, ERVW-1, BTG3, HNRNPL, GTF2I, ST14, ZXDC, AKR1C1, CLEC1A, CFTR, ZNF614, UNG, CRIM1, KCNE4, MYO19, PPCDC, MFSD6, TNFSF18, PSMB10, PIWIL1, NAV1, QDPR, TMTC2, BBC3, CXCL17, ROR2, SEPHS2, CLN6, ZFP36, ZKSCAN1, LMNA, SACK1H, FAM107A, SLC35D2, GAS2L1, DDR1, SERINC3, HLA-DPA1, DNAJB13, KLHL7, COMMD10, MMAB, NSFL1C, PCYOX1, SDCCAG8, CACUL1, CLDN25, LIMK2, NEK1, ZNF703, BACE2, CRY2, SHANK2, TGFBR1, CABLES1, MICALL1, IL36R, EVA1C, RSPH1, ARSJ, MCCC1, MCF2L, PBK, ZNF491, DERL3, RBBP9, ZSWIM4, PLA2G4B, KLHL32, ATP2A1, TMC1, PTCH2, AKR1B15, LEFTY1, DPY19L3, CSNK1A1, KLHL21, H2AC8, P2RX2, ABCC1, SORCS2, PTPN14, WDR62, JMJD8, IRS2, CNOT4, DNA2, HOXB4, ZC2HC1C, PRTFDC1, PIWIL2, PSMG3, ITPK1, UBAP1L, IZUMO2, CETN3, NMRK1, PRRG2, NOXA1, RGS12, NIBAN2, CAMKK1, GTF2E2, LRRC37B, KCTD16, SFT2D2, ANXA2, ACER1, CES2, ARL10, EVA1A, MYBPHL, DUSP7, ZNF589, TBCB, RPL31, SLX9, SNRPE, PPP2R2D, MET, ARHGEF4, CDKL1, NDE1, RCOR3, SLC44A2, INHBA, PRSS27, KREMEN2, EDNRA, TSTD1, KIFC3, GREB1L, TMEM80, TMEM160, DND1, TRPC4AP, PGAP6, ZNF565, FOXP2, KCNK7, KANK1, TRAF6, CPA5, MAST2, MON1A, CFAP95, SULT1C4, INPP5A, COL5A1, POMGNT1, FGFR3, SMIM5, CFAP251, SETBP1, GARIN5B, LIMCH1, ERBIN, STAM2, B3GNT3, DUS3L, RPP14, ST6GALNAC1, SIAH1, ZNF429, RCC1L, DPYSL2, SLC2A1, LYPD2, DUSP14, SLC1A1, JPT1, PREP, TLCD3A, RUFY3, JSRP1, KLF9, IBTK, LILRB5, ST6GALNAC2, B3GNT6, DYNLL1, OLA1, RAB25, SOX5, ITGB8, MYO15B, SLC28A1, NFIB, SRRT, HS3ST6, KLHL11, SLC2A4RG, BSG, NUPR1, CCPG1, NDST1, HRAS, ZNF726, INF2, GAA, LEMD3, GRHL2, TP53AIP1, KIAA1328, MTAP, CNKSR3, SLC2A3, NWD1, RBM47, FTH1, LTBP2, IFT43, PRRC2A, ABAT, ANKRD6, COX7A2L, RARB, MSH2, RNF186, EGLN3, PANX2, MAGI3, TMEM237, RABEP2, PTTG1, MYRFL, ISYNA1, RNF138, HAUS4, DNMT3A, PTPA, EIF4G1, HIF3A, VOPP1, CISD3, PLAAT2, DAP, HAUS8, CEP170B, PDLIM1, DTX2, IL22RA2, MRPL38, SFN, PLEKHA8, HS3ST3B1, ADAMTS8, PAK4, SLC7A5, HNRNPC, MICALL2, CHADL, POLG2, SH3RF3, GLI4, ADRM1, DUSP6, PFKFB3, PAK2, TRAM1L1, RAB20, KRT19, TNFAIP1, ANK3, AGK, H3C1, C15orf62, MBD6, LCOR, PRKCZ, CLK4, FHL2, ISOC2, PEX19, SORL1, VWCE, SH3RF2, RCAN3, NIPAL1, DSG3, PPP2CB, BMF, KIAA0753, GDPD3, TOR2A, TRAF7, FAAH, ABHD10, CDC42EP1, CCL28, APOL1, ATP2A2, ELF5, MAPK8IP3, WWC1, ZNF814, SOS1, IFT38, SLC1A5, MACROD1, KLHL26, ZNF577, UNC93B1, CIPC, SPAST, LARP4, ATP1B1, MTFP1, SLC25A51, ADORA2B, KLHL25, DCDC2B, PXDC1, ARHGEF16, RDH16, KRT5, PHRF1, CERK, NRN1L, TACC2, DNAJC5B, RPS6KA2, LFNG, ESRP2, PTPRH, DIAPH3, H2AC12, APOL4, ID2, SLC51B, C1orf174, GPT2, CLK1, STRN, TMEM62, ZFP36L1, MYL5, PEDS1, EDN1, SVIL, TXNRD1, NSA2, PACSIN2, FAM131A, CSNK1D, TMEM123, TRNT1, NUAK2, LAMA5, CTSS, SNAPC1, NAP1L5, IL17REL, CABP4, HUNK, DNAJC6, VGLL4, TRUB1, TRIP6, SAMD1, EYA1, TDRD1, PPTC7, UAP1L1, PKD1L1, ZNF649, HDAC2, IMP3, CPT1C, DIP2A, SPATA20, BACE1, CEND1, MTCH1, FAM151A, METTL5, NPL, CIBAR1, SERINC4, ZNF575, YWHAZ, FZR1, AP1B1, SOX8, TGFBR2, NT5DC2, ANKRD37, CLPP, SRM, DST, XKR9, CAMK1, SYTL3, UBXN1, ALDH7A1, TSHZ2, PLA2G4F, RCBTB2, RCCD1, SPACA9, SPG21, CCDC88C, PCBP1, FERMT1, TMEM42, ACOT1, CTNNA1, P2RX5, FXYD1, C16orf89, KXD1, ZNF626, ZBTB43, PDK4, ADPRHL1, ZNRF3, KLRC4, ZNF296, SMC6, GPRIN1, MXRA7, GPD1L, RHPN1, MTA3, ZNF70, SACK1C, SIGLEC9, CLN8, ANKRD13A, PIK3C2G, PPP2R5E, LPL, GDF5, ERMN, L3MBTL1, C2CD2L, NRGN, UBASH3A, ACP3, ANO2, MDC1, MYL9, NUAK1, ASIC3, FBRSL1, S100A13, HECA, MTHFD1L, DOCK2, ASNSD1, S100A16, ITPRIPL1, ELL2, THAP7, KMT2E, PPT2, TMBIM1, PDZK1IP1, RNF145, C1R, CDK5R1, MARVELD2, FOXO3, CCNG2, YTHDF2, PKP3, TUBB2A, CYTH3, RTKN, NFE2L1, ZNF777, RBAK-RBAKDN, SLC2A10, SEMA3F, CES1, PTOV1, MAP3K1, AGPAT2, RAP2A, PI4KB, COL6A1, CDKN3, VWA1, NME9, GGT6, FBXL22, RBM15B, MANBAL, PODNL1, RDH13, TNFRSF17, NCOA6, POLR2A, PTMS, TJP3, USP3, SPINT1, ALOX15, KDM4A, FIGNL1, MGAT3, ZNF93, METTL27, TMEM253, BCL6, RTL10, CRB1, CDC16, CCDC8, ZBTB44, CAPN2, TNFRSF25, CCAR1, OBSL1, BCL9L, TTC28, ITGB1BP1, LDLRAD1, NXPH2, RWDD3, PLEKHJ1, ATM, STXBP6, MMP15, HHIP, RASSF4, MYZAP, TTC12, ECE1, RPL3, SPARCL1, DCK, FAM53B, HERPUD1, ZCCHC14, ULK2, IL1A, SULT1C2, ECPAS, FAM171A2, GDAP1, ZNF784, PRKCH, GCNT3, LIMK1, STK36, BAG5, LAMC2, REX1BD, RAPH1, MBD3, MARK2, COL28A1, PPP1CB, EXOC3L2, KIRREL3, TM4SF1, SNRNP27, DENND1C, NXNL2, PRKAB1, CDC34, RBMS1, CPNE2, CSTF2T, PTP4A3, BLNK, ULK3, ZNF484, PARD6B, SBF1, DNALI1, MYO9B, GAL3ST2, TREM1, MAB21L3, IFI27, EMP2, RAB28, ILDR1, FOXI1, NME3, HS6ST1, BCL2L12, CDCA3, GNB1, CDK5, PTN, NENF, PHC1, IKZF2, SORBS2, CDC50B, PPP1R37, IL23R, MUC5B, HSPA8, PTPN3, DAPK3, TRIM11, SUSD2, ABHD17C, PRSS8, FAM167A, S100A10, CCN4, DNAH10, BOK, ZNF517, COX19, ARHGEF19, SQLE, TMED1, RAB26, CD82, KRT15, PRODH, GALNT6, LCA5, SERTAD2, PDP1, C9orf72, SLC29A2, ZFAND6, CYP2C18, KRT80, PHF3, SCGB1A1, TRIM45, DMRTA1, APP, EPCAM, TMEM39B, PLEKHG3, MEX3B, ZBTB21, PTRH1, TAPBP, TMOD2, DOLPP1, DPYSL5, OAT, ARHGAP21, RERE, CYC1, RABGAP1, LRRC20, ICMT, SDHC, KRTCAP3, SPATA13, CCDC17, TSKU, TMC3, MTA2, PNMA1, CEACAM3, SLC35B3, IL36G, ZNF587, NOM1, PDCD2L, FMNL2, GRPEL1, HAAO, EFCC1, PBX1, JUNB, KRTAP3-1, ADHFE1, CHST5, CALML3, DNASE1L2, UBAC2, VPS13D, TRIM2, TNS4, TMEM139, CACHD1, PHACTR1, SMAD7, IGSF3, ZSWIM6, NUBP1, TAS1R3, ABL1, PLA2G6, TRPV3, CARD14, UCMA, RHBDL1, MAMSTR, KRT40, LZTS2, C1S, PAPLN, SMPD2, APH1B, STMP1, USH1G, ZNF556, LRRC47, IRF1, KSR1, BCAR1, MAP3K9, CDC14B, FXYD3, RALGDS, ZNF507, FSCN2, CA9, PARD6G, PTP4A2, ZFHX3, SLC20A1, BUB3, OXGR1, SRC, ITGB6, EPHB4, TRIB2, ENTPD2, USP10, USP31, SPON2, PLCG1, AZIN1, THUMPD3, BFSP1, SERPINB8, LTB4R, KCTD12, ADORA2A, PGAM2, FAT2, ANLN, SUN1, HOXB6, C1D, SERPINB2, NRP2, DNAJB1, ARHGAP24, ELF3, CENPA, HSPB9, SECTM1, SLC45A2, LAMB3, AK1, HSPBAP1, DPY19L1, CEP85L, ZFAND3, BBLN, FRK, MRPL51, USP21, ELK4, KDM8, HEXIM1, ELFN2, PSD3, MKNK2, MYOM2, TENT4A, MYORG, ZFP62, PLK2, TTYH3, FAM131C, XRCC3, MVP, RNPEP, ZNF474, RBM4B, MYADM, CDK18, COL7A1, PPP1R13B, SERPINF2, CIMIP5, PALM3, ATP6V0E1, EGFR, IFITM2, RIPK4, SYT15, DENND4C, JPH3, PEBP4, LSM14B, GLIPR2, IL17RE, PISD, RNF168, ZC3H18, TRPS1, PAK1IP1, CCND1, GIPC1, KLF5, TMCC2, TBC1D1, EML4, PIAS4, HOOK1, NMT2, SMIM19, FAXC, PIK3R3, ADAMTS4, EPS8L2, SLC25A25, BAIAP2L1, MRPL33, TIMM13, TBCC, GTF3C1, CALML5, CHST3, FEM1C, EIF4A2, OSGIN1, RNF114, CDC42EP2, CAPNS1, JTB, SEMA5A, JAG2, MX2, DNAJC9, KCNK6, FGFBP1, TXN2, TMEM213, CASP3, HTR3B, B4GALNT3, RIGI, GNG13, RNF183, KDSR, THBS1, CALD1, USP46, USP43, GLIS2, TIGD3, MOCS1, EFNB3, TOR4A, NINJ2, SLC12A2, PPP2CA, LRTOMT, HOXB3, JDP2, SH3BP4, DRC4, ZNF69, ZNF354C, GPCPD1, SMAD3, PTPRK, NUDT18, MDH1, SERTAD3, POU2F1, ORMDL2, ABHD11, RTP4, MCL1, CDH1, SLC43A3, EXOSC2, FKBP1A, PTK2, FIP1L1, PIPOX, FAM169A, SRSF3, PERP, ICOSLG, MPPE1, CFB, DDIT4, F3, CDH3, SENP1, COL18A1, UBL7, TERF1, PDLIM4, AGT, ENTREP1, MRTFB, SQOR, RAB38, ZDHHC18, ENDOG, PRDX1, SSBP4, CIMIP2C, DPM2, ZBTB34, ADM, CCNL1, A4GALT, CYTH1, ZNF91, WDR41, SLC45A4, RHBDL3, FBXO2, DNAH1, RARA, CRIP1, UBA3, HADH, HOMER2, CHST15, ZNF445, ANKFY1, ARL4C, HNRNPUL1, DBNL, HHAT, CCDC183, NANOS1, HEY1, NKD2, TAX1BP3, NOB1, FUT3, GSTP1, EFHC1, LY6D, PHYHD1, SLC16A5, SPINT2, NEK7, PROCA1, THOC6, GFI1, MEX3A, SERGEF, WNK2, VAV2, DYRK2, UGT1A6, CAMSAP1, FBXL7, KCTD15, DNAJA1, IFT88, JMY, EZR, PPP4R2, CECR2, SPCS1, ZNF20, HGD, CMIP, CCDC9B, SERPINB5, ZCCHC2, VDAC2, MVB12A, NR2F6, HMG20B, SKP1, PAXIP1, PKP1, MED25, PHLDB3, CLP1, SPEF1, PRRG4, SLC6A12, GIMAP4, LDLR, EIF4B, MSL1, SPEN, TGFB1I1, DNMBP, FSD1L, ECM1, HMGCS1, CRIP2, ZNF750, DDX6, HS3ST1, NQO1, CFAP91, SEMA4D, TNFAIP2, TMEM150A, GUK1, SLMAP, ADAM9, DTYMK, ZNF639, POGLUT3, ARHGEF37, BRD4, PLAGL2, NAB2, PEMT, ZBTB40, PRMT2IP, ELP6, AHNAK2, RANBP3, QNG1, SLC44A3, SNX5, RAVER1, CYP27A1, SUB1, AKT3, TRPV6, CYP39A1, NAA35, CYP1A1, NUFIP2, PPM1B, ZSCAN5A, PM20D2, AGPAT3, AHRR, PLD1, SPDEF, LIG4, CD47, ING1, RPL23A, MCU, KATNA1, KHDC4, EXOC1, SLC6A6, SOX15, LENG1, GALNT5, COXFA4L3, RFPL1, CDC42BPA, GNG7, TSPAN14, CLSTN1, ACOXL, IQCN, FZD7, TEPSIN, UQCRC1, ARMC12, HIVEP1, SOCS3, AK3, SIDT2, NOS2, DUS4L, TNFAIP3, GPR75, PDE12, UST, GATA2, C2CD2, CMYA5, RDH10, RND3, TRIM29, OTUD3, FARP2, TGM7, MSLN, PROSER2, GEMIN2, ANKDD1A, HECTD4, WIZ, GLUD1, TMUB2, ZNF765, DSCAM, MALL, UPF1, PDCD7, S1PR2, GATM, NTN5, KLHL42, ITFG2, RARG, TEF, SMARCB1, RAB34, HELZ, BAP1, ELL3, SYT8, ARL15, EFNA1, SLC35A5, ANKRD12, REXO1, CSKMT, FRAT2, OSTM1, AGPAT4, DOK4, WIF1, VARS2, RABEPK, SLC16A6, BEND7, POP7, NT5C, SLC25A34, TMPRSS11D, ZNF415, IL2RB, GRM3, PNPLA1, CDH26, SNED1, TUBA1C, PTGFRN, CD1D, SSTR3, ZNF444, HDAC11, SSH1, PRDX6, ABR, ARID1B, ACACB, NHSL1, B3GALNT1, BCL2L14, LAMC1, PAK6, RNF43, NME4, FBXW10, PUSL1, TESC, BAG3, POLQ, GPNMB, GABRG3, UCN, USP7, CASTOR1, TSHZ1, ALDH3A2, DLGAP2, PKM, NAA30, EDN2, DOP1A, HGSNAT, PIK3R2, PRSS36, SLC39A13, IFITM10, MED17, SBSN, HMGA1, KRT13, WDR35, CDS1, PIGZ, WDR45B, FBXO17, TDP1, RAI1, PTPRM, SNAI2, MIOS, ACOX3, ASB5, ICAM4, ATF4, PHF13, CARMIL2, MRPL28, ARHGAP5, GAS2L3, HIGD1A, ZNF528, TMPRSS4, ADH7, TMEM181, GBP6, CAPS, MYO18A, MTNAP1, NUP54, BOC, AKR1B10, TMEM128, HMGN4, ACTR1B, BTG2, DESI2, CCDC170, MICAL2, IL5RA, CASKIN2, TEN1, ABI2, PARP14, FLI1, PHLDA3, PLIN2, TXNIP, BICD2, PDE8A, MYBPC3, FREM1, NRTN, TMPRSS13, VSIG2, H4C6, FBXL8, GNA13, ST3GAL4, PLEKHG1, LARP1, RFLNA, VASN, APCDD1, BTBD17, NFAT5, SBNO2, EXT1, GALNT18, ENDOU, DNPH1, FEM1B, HSBP1, ENO3, ZNF467, ANO10, ECI2, BEST3, SELENOP, CDC42BPG, TEX101, CPAMD8, LCMT2, ING2, SKI, STIM2, MRPL14, ENOX1, TMEM184A, FFAR2, NAB1, ZNF503, TTLL10, MSH6, ADK, FURIN, CELSR1, RAB40C, IL12RB1, PTK6, POLH, ABHD8, KLHDC8A, SCN2B, CNOT1, PIAS2, NOAZFP, HILPDA, GEMIN4, MINDY4, HCAR2, WEE1, KDM2B, POR, CEP120, MPZL2, B3GAT3, CNN3, FBXO21, PPP2R2C, PHPT1, ITGB1, SPIN1, UCN3, KIAA0319, ADAMTS17, NKAPL, CENPB, HIVEP3, ABHD12B, ATOH7, ALAD, KCNN3, PIM3, OGA, CDC42EP3, CAPN1, SCRN3, NEDD9, FOXJ1, LMCD1, KRTDAP, CLDN19, H3C11, ZNF763, TNS3, FOCAD, CIMIP2A, DUSP16, LRRTM2, TNNT3, ZBTB12, KIAA1217, HOPX, NPPC, TRPM4, LGALS2, SKA2, GAS7, DHRS4L2, GTF2IRD1, ZBTB25, SMURF2, B4GALNT4, TAF8, MMP11, YKT6, CTF1, AHCY, POFUT2, SMC5, DHX9, FLRT2, THSD4, TRAK2, CLDN9, VSTM2L, SPECC1, MAP4, EPS15L1, IRF2BP1, ST18, MED15, BMP4, JUP, ID3, MFHAS1, ATP13A5, UBE2J2, ZNF410, ARG2, ELMO3, ZFYVE21, NAALADL2, ALDH3A1, LITAF, CDR2L, FAM111B, CILK1, CDC42EP5, MMP14, SLC25A37, PROM2, DCST1, PID1, UNK, FARSB, PRSS22, CDCA4, GRAMD1C, TMEM259, TMPRSS12, VILL, PER2, C1orf210, FBXL14, HOXB9, TNFRSF10D, NNAT, SPATA6, LEMD2, MOB2, RAPGEF1, N4BP1, COL5A3, DPP3, EPN3, INPP5E, ZNF513, PAK1, CHERP, TCEA2, MTUS1, ADARB1, BRD3, CAPN9, SCNN1A, PDGFB, OAF, GINS2, TSC22D1, ESYT2, MAP3K8, SFI1, ACER3, ETS2, DGUOK, CD320, RNF208, PLCH1, SLC27A2, ATL2, TSPYL4, FAM3B, AKTIP, IFNL3, RCC2, EOGT, LGALS7B, POU2AF3, SUSD1, MAPK15, ZNF587B, SCN4B, EEIG1, RRN3, MFAP4, IL11RA, BMPR1B, LGSN, HNRNPH3, CKAP4, WDR76, ADCY9, SLC13A2, INSIG1, TINAGL1, HAS1, KCNAB1, GLG1, PPRC1, RAB35, FBXO32, DHRS3, GXYLT2, CACNA1H, ISCA2, BCAS1, CATSPERE, CLDN4, U2SURP, HLA-F, ASF1B, DEF8, TESK2, PKMYT1, KCTD11, AKR7A3, GMPR, CDC73, RHOF, FBXL3, CERCAM, RHOB, POLR3D, SAE1, PLTP, PLEKHA5, SH3RF1, DEPDC7, ZNF469, SERPINB13, HMGXB4, USP42, LHFPL7, ABCG1, RNPS1, CYP2W1, PFN2, EIF3D, ULBP3, AP2M1, GID8, PTGES, LRRN3, TAF4, CNNM2, IVD, UTP20, DDI2, AQP3, LGALS3BP, BCAM, FAP, KLK11, BFAR, P2RY1, PLEKHA7, GPHA2, ITGB4, RNF223, SACM1L, FMO5, DNAJC14, RFX1, SMAD6, PLXNB1, DSG2, TXNDC12, EPGN, SELENOI, EYA2, KISS1, PPIL2, GJB5, PNRC1, TNNC1, TNKS, SLC11A2, LARGE2, ATPSCKMT, C19orf33, GPR161, NF1, UTS2B, GOT2, CRKL, TMEM11, RAB8A, IFRD1, KCTD17, ACKR3, GLI2, FAABTP, TSPAN1, SLCO2B1, SH3BP5, PIGM, MTSS2, ADIRF, EPHB3, ZNF385D, ID1, SERPIND1, CTBP2, PPP1CC, EPHA2, TENT5B, ITPRIPL2, TSNARE1, NCKAP5, NPC1L1, NRARP, TACC1, CCL26, TTLL6, HOXB1, MELK, EHF, PPARGC1B, PTBP1, TNK2, RC3H1, PROK1, PHACTR2, TUBB6, DEGS2, SLC37A1, KCNQ1, RHOD, LNX1, ZNF836, TYROBP, GPR83, FZD3, MAB21L2, H1-4, KLHL2, UGCG, ZNF628, PRPSAP1, ZNF850, MIER1, PLEKHF2, NAP1L4, PRXL2A, DUS1L, LDB2, MACROH2A2, BHLHE40, SLC7A11, SCAP, DNAJC27, SEPHS1, MCM5, TBC1D16, ABCA4, TOP6BL, UBE2K, GSN, KAZN, SPINT3, PVR, IGSF8, HDAC5, YTHDF1, RAPGEF5, SRGAP3, RPE65, ECHDC1, CHST10, TMEM260, SH3TC2, CARMIL1, PTDSS1, LYPD6B, CRISP2, CBLC, UGDH, UPK1B, OLFML2A, CCSER2, SLC5A5, TNFSF9, MAML2, SH3YL1, CREB3L1, E2F7, DOCK1, PLEKHF1, HNRNPF, IRF2BPL, MRPS26, FZD1, SPAG16, TNRC6B, KPNA7, EIF5, SH3BGR, FBXO31, MEGF9, KRT18, TSPAN18, CNOT9, PRPSAP2, TCIM, NCAM2, F11R
